Gene lists read by software from the paper's tables and supplementary files (Rummagene). Names were converted to human gene symbols, whatever the organism studied; row order is not kept.

Genes (8): ACTB ATG5 ATP6V0D1 CTSB LAMP1 MAP1LC3B NUPR1 RAB5A
Column: jcbn19-121.nxml--Gene_name
Caption: The primers used for the amplification of the indicated genes are listed in Table **1**  Sequences of primers used in quantitative RT-PCRATG5ATP6V0D1CTSBRAB5LAMP-1LC3BNUPR1ACTB

Paper: PMC7533857
